Paper: PMC12580866
Gene lists read by software from the paper's tables and supplementary files (Rummagene). Names were converted to human gene symbols, whatever the organism studied; row order is not kept.

Column: CAS-116-3090.nxml-TABLE_1-Gene
Genes (6): C1R, DEFB1, GBP2, LOXL4, PDZK1IP1, UBA7

Column: CAS-116-3090-s001.docx-0-Gene
Genes (8): ACTB, CDH1, CDH2, LRP11, SNAI1, SNAI2, TWIST1, ZEB2
